Source: Rummagene, which extracts columns of genes from supplementary tables. Genes are given as human symbols even where the study used another organism, and not in the table's order.

Genes (8): PTPRN2, WDFY2, APBA1, AFF2, PIP5K1B, ABR, NR4A1, DLGAP2
Column: oncotarget-07-39162.nxml--Gene_Symbol
Caption: DNA methylation array data are accessible via Gene Expression Omnibus database (GEO), accession number GSE8**1**  Top 10 significant differentially hypermethylated genes in human T2D versis CTLPTPRN2APBA1LOC100288637PIP5K1BAFF2NR4A1GUSBP1WDFY2ERICH1-AS1ABR

Paper: PMC5129922
